Paper: PMC3630225
Gene lists read by software from the paper's tables and supplementary files (Rummagene). Names were converted to human gene symbols, whatever the organism studied; row order is not kept.

Column: pone.0061117.s001.docx-0-Gene_sympbol
Caption: we observed no robust associations for the complement genes included in our SNP panel (**Table S1**)  Name of complement genes and SNPs examined in this study.(DOCX)  Click here for additional data file
Genes (8): C3, C5AR1, C1QC, C1QB, C1QA, C5, CFB, C2
